Gene lists read by software from the paper's tables and supplementary files (Rummagene). Names were converted to human gene symbols, whatever the organism studied; row order is not kept.

Genes (78): ADRB2, AKT1, ALOX5, BAX, BCL2, BCL2L1, BMPR2, CASP3, CASP8, CAT, CAV1, CCL2, CCND1, CD40LG, CDKN1A, CDKN2A, CHEK2, CRP, CTNNB1, CXCL10, CXCL8, CYP1A1, EGF, EGFR, ERBB2, ERBB3, ESR1, ESR2, F3, FASLG, FN1, GJA1, GSTM1, GSTP1, HIF1A, HMOX1, ICAM1, IFNG, IGF2, IL10, IL1A, IL1B, IL2, IL4, IL6, IRF1, JUN, KDR, MAPK1, MAPK3, MAPK8, MDM2, MMP1, MMP2, MMP9, MPO, MUC1, MYC, NFE2L2, NOS2, NOS3, PLAT, PLAU, PPARG, PTEN, PTGS2, RAF1, RB1, RELA, SERPINE1, SPP1, STAT1, STAT3, TGFB1, THBD, TNF, TP53, VEGFA
Column: Table3.DOCX-0-Symbol_name
Caption: Click here for additional data file

Genes (253): ABAT, ABCC1, ACACA, ACHE, ACP3, ADCY2, ADH1C, ADIPOQ, ADRA1A, ADRA1B, ADRA1D, ADRA2A, ADRA2B, ADRA2C, ADRB1, ADRB2, AHR, AHSA1, AKR1C1, AKR1C3, AKT1, ALDH3A1, ALOX5, APBB1IP, APOB, AR, ATP5F1B, BAD, BAX, BBC3, BCL2, BCL2L1, BIRC5, BMPR2, CA2, CACNA2D1, CASP3, CASP7, CASP8, CASP9, CAT, CAV1, CCL2, CCNA2, CCNB1, CCND1, CD40LG, CDKN1A, CDKN2A, CES1, CHEK1, CHEK2, CHRM1, CHRM2, CHRM3, CHRM4, CHRM5, CHRNA2, CHRNA7, CHUK, CLDN4, COL16A1, CRH, CRP, CTNNB1, CTRB1, CTSD, CXCL10, CXCL11, CXCL2, CXCL8, CYP1A1, CYP1A2, CYP1B1, CYP3A4, DCAF5, DGAT2, DIO1, DPP4, DUOX2, E2F1, E2F2, EGF, EGFR, EIF6, ELK1, ERBB2, ERBB3, ESR1, ESR2, F10, F3, F7, FASLG, FASN, FN1, FOS, FOSL2, GABBR1, GABRA1, GABRA2, GABRA3, GABRA5, GJA1, GJB1, GNRH1, GNRHR, GOT1, GRIA2, GRM1, GRM5, GSK3B, GSR, GSTM1, GSTM2, GSTP1, HAS2, HERC5, HIF1A, HK2, HMGCR, HMOX1, HSD3B1, HSD3B2, HSF1, HSP90AA1, HSPB1, HTR3A, ICAM1, IFNG, IGF2, IGFBP3, IKBKB, IL10, IL1A, IL1B, IL2, IL4, IL6, INSR, IRF1, JUN, KCNH2, KCNMA1, KDR, KLF7, LDLR, LTA4H, MAP2, MAPK1, MAPK10, MAPK14, MAPK3, MAPK8, MCL1, MDM2, MET, MGAM, MMP1, MMP10, MMP2, MMP3, MMP9, MPO, MT-ND6, MTTP, MUC1, MYC, NCF1, NCOA1, NCOA2, NFE2L2, NFKBIA, NKX3-1, NOS2, NOS3, NPEPPS, NR1I2, NR1I3, NR3C1, NR3C2, NUF2, ODC1, OLR1, OPRD1, OPRK1, OPRM1, PCNA, PCOLCE, PDE3A, PGR, PIK3R3, PIM1, PKIA, PLAT, PLAU, PLB1, PON1, POR, PPARA, PPARD, PPARG, PPP3CA, PRKCA, PRKCB, PRKCD, PRKCE, PRSS1, PSMD3, PTEN, PTGER3, PTGES, PTGS1, PTGS2, PYGM, RAF1, RASA1, RASSF1, RB1, RELA, RHO, RUNX1T1, RUNX2, RXRA, RXRB, SCN5A, SELE, SERPINE1, SLC2A4, SLC6A2, SLC6A3, SLC6A4, SLPI, SOAT1, SOAT2, SOD2, SPP1, SREBF1, STAT1, STAT3, TEP1, TGFB1, THBD, TNF, TOP1, TOP2A, TP53, TYR, VCAM1, VCP, VEGFA, XDH, XIAP
Column: Table2.DOCX-0-Gene_Name
Caption: Click here for additional data file

Paper: PMC8551812
